Paper: PMC7843964
Source: Rummagene, which extracts columns of genes from supplementary tables. Genes are given as human symbols even where the study used another organism, and not in the table's order.

Column: fcell-08-624985.nxml--Gene_name
Caption: in H/A. The DEPPs in H/SA with an FC ≥ 7 are shown in **Table 2**  DEPPs in H/SA with an FC greater than 7TOP2BRBM15LOC106507000LIG1PRKCECARMIL1−SOX4RBBP6LOC100524027ERGIC2SETD2EML4SRSF9SEC31AMCM3MAP1B
Genes (14): CARMIL1, EML4, ERGIC2, LIG1, MAP1B, MCM3, PRKCE, RBBP6, RBM15, SEC31A, SETD2, SOX4, SRSF9, TOP2B
